Gene lists read by software from the paper's tables and supplementary files (Rummagene). Names were converted to human gene symbols, whatever the organism studied; row order is not kept.

Genes (255): ABHD12B, ACSF3, ACTN2, ADAMTSL1, ADPRHL1, ADRA1D, AFAP1L1, AFAP1L2, AGAP2, AIFM1, AKAP6, AKAP8, ALKBH3, AMDHD1, ANKIB1, ANKRD28, ANKRD36B, ANKS1B, ANO7, ANP32D, ANP32E, ANTKMT, ARG2, ARHGEF16, ARID5A, ARL8B, ASGR1, ASGR2, ATG5, ATG9A, ATP6V0A1, AURKAIP1, AVPI1, BAIAP2L2, BEX4, BIRC2, BNIP3, C11orf87, C1orf74, C2CD4A, CA4, CAMK1G, CASQ1, CBLN2, CCDC110, CCDC85A, CCK, CDC37, CDCA5, CDH18, CERS6, CES1, CIAPIN1, CITED4, CKB, CLPB, CNOT10, COL5A2, COMMD5, CREB3L3, CRLF1, CRYBA2, CRYBB1, CTSL, DACH1, DENND2D, DERL1, DMRTA2, DNAJC8, DNAJC9, DNM3, DTD1, DUSP3, DZANK1, E2F1, EGFL7, EIF1AD, EIF2B2, EPN2, ERCC6L2, FAIM2, FBXL22, FBXO40, FGD1, FHL2, FLOT1, FLOT2, FNDC10, FNDC3B, FOXQ1, FREM3, GCHFR, GEMIN7, GFER, GFOD2, GMPPA, GNG13, GOLGA3, GPATCH3, GPR20, GPX3, HARBI1, HDAC9, HEXB, HMOX2, HPS6, HSPA12B, HSPA1L, HTR1E, HTR4, IDH3B, IGFBPL1, ISL1, JAGN1, KBTBD6, KCNC2, KCNJ11, KCNS3, KHDC1L, KIF17, KMT2D, LCP2, LDHB, LDLR, LGALS1, LGR6, LHPP, LIMK2, LMO4, LRP1, LRRC14, LRRC32, LRRC39, LUC7L, LYRM4, MAP3K2, MAPK13, MEDAG, METTL21A, MIEN1, MRPL27, MUC1, MYADML2, NAE1, NAT10, NBEAL2, NBPF1, NBPF3, NDUFB2, NECTIN1, NETO2, NLN, NPAT, NPRL2, NRGN, NSG1, NTMT1, NUBP1, OAS1, ONECUT2, PCDHGA7, PDE1B, PDYN, PEAK1, PHKG2, PICK1, PLA2G4A, PNPLA1, POMT1, POP7, PPIL4, PPP1R14C, PRKAR1B, PRKCZ, PRR3, PSIP1, PTPRK, PWWP3B, RAB3B, RABEPK, RASGRF2, RILP, RNF26, RPA4, RTN4IP1, SCO2, SDK1, SERPINI2, SET, SFPQ, SIAE, SLAMF7, SLC17A4, SLC35C1, SLC35F1, SLC35G3, SLC67A1, SLCO2A1, SMAD4, SMIM12, SMIM43, SNORC, SPON2, SPR, ST6GAL2, ST8SIA3, STARD4, STEAP1, STX19, SURF4, SV2B, SYNM, SYT13, TAMALIN, TDRD7, TESPA1, TET2, TEX29, TEX47, THY1, TIAM1, TMEM134, TMEM183A, TMUB1, TNNT2, TOP1MT, TPBG, TPD52, TPST2, TRAM2, TRAPPC1, TRAPPC9, TUBG1, TYRP1, UBALD1, UBE2R2, UBE3D, UQCRC1, UQCRH, VCL, VENTX, VPS18, VPS25, WDR24, WDR43, XRCC5, YIPF2, YIPF3, YPEL5, ZNF302, ZNF576, ZNF584, ZNF593, ZNF638, ZNF689
Column: 41398_2025_3330_MOESM1_ESM.docx-7-ABCF2

Paper: PMC11965524
